Paper: PMC3059108
Source: Rummagene, which extracts columns of genes from supplementary tables. Genes are given as human symbols even where the study used another organism, and not in the table's order.

Column: v1.xml-Table_2-Symbol
Genes (18): ASCL2 BIRC3 CCT5 CD8B GADD45B GBP1 GCH1 GZMA IFITM1 IFITM2 IRF1 MTHFD2 NDRG1 RGS14 SOD2 TNFSF10 TRIB3 VEGFA

Column: v1.xml-Table_3-Symbol
Genes (8): AK1 ARSK C19orf12 CCNE2 CYSLTR1 NBN RDH10 SART3

Column: v1.xml-Table_5-Gene_Symbol
Genes (5): BIRC3 CXCR4 MED28 SELL ZNF395
